Paper: PMC6155005
Source: Rummagene, which extracts columns of genes from supplementary tables. Genes are given as human symbols even where the study used another organism, and not in the table's order.

Column: 41598_2018_31865_MOESM3_ESM.xlsx-INFLAMMATION-ASSOCIATED_PROTEOM-Unnamed_5; 41598_2018_31865_MOESM3_ESM.xlsx-INFLAMMATION-ASSOCIATED_PROTEOM-Unnamed_9; 41598_2018_31865_MOESM3_ESM.xlsx-INFLAMMATION-ASSOCIATED_PROTEOM-Unnamed_13
Caption: variables predicted by the RF (Table 1 – top five, details in Supplementary Table **3**)  Table 3
Genes (37): HGF KITLG AXIN1 TNFSF12 CD244 TNFSF10 CD5 CXCL1 SIRT2 LTA CXCL9 OSM SLAMF1 TNFSF11 CDCP1 CXCL5 CXCL11 CD6 CCL11 TNFSF14 CCL19 DNER CCL20 CXCL10 TNFRSF11B CXCL6 CCL23 CCL25 CD40 CCL4 TNFRSF9 CCL28 TGFA CX3CL1 SULT1A1 ADA CST5

Column: 41598_2018_31865_MOESM2_ESM.xlsx-HPA-Unnamed_2
Caption: of each protein in major human tissues using the data presented in Human Protein Atlas19–**2**  Table 2
Genes (37): FGF21 CCL2 VEGFA CCL11 CXCL8 CD6 FLT3LG CCL19 CDCP1 IL18R1 TNFSF14 CCL20 TGFA SLAMF1 CD5 IL17C IL18 IL10 ADA CCL3 OSM IL12B TNFSF10 TGFB1 CCL4 CCL13 GDNF FGF23 HGF KITLG CASP8 IL15RA MMP1 CSF1 TNFRSF11B IL6 CXCL10
